Gene lists read by software from the paper's tables and supplementary files (Rummagene). Names were converted to human gene symbols, whatever the organism studied; row order is not kept.

Genes (6): POLD3, BRCA2, CREBBP, PARP2, CHEK2, ARID1A
Column: cancers-16-02868.nxml-Table_4-Mutated_Genes

Paper: PMC11353050
